Paper: PMC3046821
Gene lists read by software from the paper's tables and supplementary files (Rummagene). Names were converted to human gene symbols, whatever the organism studied; row order is not kept.

Column: 1030.nxml--GWAS_SNP
Caption: (TDT). Twenty SNPs were significantly associated in the overall dataset (uncorrected P values <10−3) (**Table 3**)  Transmission of type 1 diabetes–associated SNP alleles in total and stratified sets of T1DGC familiesHLA Non-IBD (n = 2,026)PTPN22IFIH1CTLA4DQA1DRB1TAGAPIL2RAPRKCQRNLSINSCD69IKZF4SH2B3CTSHCLEC16AGSDMLPTPN2CD226PRKD2SIRPG
Genes (5): CENPW CIMAP1D CTRB2 INS PRKD2

Column: 1030.nxml--Gene
Genes (18): CD226 CD69 CLEC16A CTLA4 CTSH GSDMB IFIH1 IKZF4 IL2RA INS PRKCQ PRKD2 PTPN2 PTPN22 RNLS SH2B3 SIRPG TAGAP
